Paper: PMC3979129
Gene lists read by software from the paper's tables and supplementary files (Rummagene). Names were converted to human gene symbols, whatever the organism studied; row order is not kept.

Column: pr401191w.pdf-5-CD233
Genes (15): FAS, CD99, BCAM, SEMA7A, GYPC, KEL, LAMP2, BSG, CD58, CD47, RHAG, ICAM4, TFRC, ITGA4, GYPA

Column: pr401191w_si_001.xlsx-Supplementary_table_2-back_to_index
Caption: pr401191w_si_001.xlsx
Genes (631): TSN, CPNE9, GALE, CSNK2B, YIPF5, GPC3, PSMF1, PDIA3, MTCL1, OGA, MOB1B, AHSA1, LSM3, ICAM4, UCHL5, AGO3, LASP1, HYOU1, CORO7, ECPAS, ALS2, NPLOC4, DCTN2, DNPH1, RPE, DPM3, POLR3B, TET1, DSC1, ADRM1, HEBP2, VPS28, CIAO1, HUWE1, MTPN, RAB5C, DHX9, DBNL, ZZEF1, NAA38, CD59, XPOT, PPIB, GET4, EEF1D, RBKS, BMP2K, AHCY, EI24, SH2B3, ERMAP, PCBP2, SACM1L, ELP2, LXN, CD55, ITPA, TPM3, TAOK3, HSPB1, TWF2, CYP21A2, BID, SNX3, CCS, PCBP1, DERA, DCUN1D1, MYL4, CDC42, ABCC4, APMAP, AP2A1, NRDC, IST1, GLIPR2, DCTN3, EEF1A1, PEPD, GRHPR, MYG1, PRCC, GGA1, ACTC1, PANK2, HDGF, TPM1, NENF, MAGOHB, C2CD5, TMC6, PAFAH1B1, VAMP3, XPO4, ROCK2, CMBL, BLVRB, PDCD5, APOL3, CBR1, GSX1, ACOT7, PDE12, NUDT4, RILP, NAGK, MYO1C, UBXN6, P4HB, PPP6R1, PRDX1, DDX3Y, RRM1, GBF1, SRXN1, PABPC1, NUBP1, CD47, QDPR, FAF1, CLCN5, LMAN1, ERP44, TBCA, MTAP, VTA1, OSTF1, CNDP2, ELOB, GANAB, DPP9, ANK2, SPTA1, CD58, CASP3, THTPA, PSME2, SP100, EHD1, GMPR, UBE2O, ARPC2, RAB5B, UBA5, HBM, ALDOA, COPS5, BAG2, CRKL, SMIM5, DCTN4, STIP1, HCFC1, BROX, COX5A, ANXA6, MYH10, PWP1, CDC37, GMPPB, F11R, CSE1L, UBE4B, DAAM1, COPS6, RAB1B, CRLF3, PSMD4, RIC8A, PAK2, GPX1, SKIC3, CPT1A, EDC4, HBB, WDR44, GNA13, UBAC1, TGM2, PSMG4, OARD1, RALB, HACD3, RAP2B, USP9X, UCHL3, HDDC3, POTEF, PSMD1, AGO2, ATP6V0A1, CARM1, SCRN2, MRE11, EFNB1, NUBP2, NCKAP1, GRK6, FLNA, UFC1, PDIA4, ARIH2, CDK2, ATG4B, CASP6, MYH9, PYGB, SNX22, MTM1, MIF, CNBP, PLS1, DERL1, GNL1, KPNB1, GNAI2, TOM1, SCRN1, DCTN1, SF3B4, TMBIM1, PURA, RAB8A, KLC3, CUL2, ZBTB3, RCN2, PRDX6, FDPS, COX5B, ACLY, PEBP1, NSF, CNPY2, KDM3B, IDE, BABAM2, STX10, STX4, DNPEP, ATG3, VAC14, UBE3A, PGP, RGS10, VAPA, PRG3, RAB21, CDSN, MBP, KCNN4, NDE1, SMIM1, FCSK, IGBP1, APEH, G6PD, WDR91, ABCF1, AP2B1, GUCD1, WIPI1, BAG5, DCTN5, GLRX3, TMED9, BOLA2, TIPRL, DCPS, TSLIG1, GMFG, SKP1, ATG9A, BCAM, CHIC2, GMFB, SUGT1, CAP1, IRAK4, SCFD1, PGAM1, CR1, FAS, DCAF6, TMX4, RAB14, YBX3, WBP2, XPO7, STOM, AHSP, HK1, RBBP7, LDHB, KDM8, LIME1, CIB1, EPS15, UBR1, ARL6IP5, EPB42, PLIN3, FLOT2, LIN7C, ERP29, SLC14A1, SPAG9, ACTG1, EIF3I, HEBP1, RAB8B, OTUB1, TSNAX, TPT1, SLTM, SLC30A1, MOCS3, IAH1, TMC8, LHPP, ASAP1, RBBP4, PRDX2, FERMT3, DCXR, GSTO1, HNRNPK, PSMD6, NIT1, FBXO7, HBG1, DNM2, ANXA7, ABCE1, PDZD2, IPO9, COPS7B, CAPZB, PTEN, DGUOK, NBAS, TTPAL, AIDA, TBCB, HGS, SCN2A, CLN6, CSN2, OPTN, CALR, EEF2, RAB12, CPNE3, GSTM3, NEDD8, ADA, RAC1, WDR77, PGAM2, THEM6, OXSR1, RAP1A, TAPT1, TLE1, CARD8, ADD1, ZW10, SVIP, RHOC, WDR81, CCN6, BTAF1, RBM8A, SELENOO, COASY, TMED4, FBXO4, PTBP1, LAMP2, HNRNPF, PSMD2, ADPRM, PPM1A, FSCN1, FN3K, GSTP1, VAPB, ATP7A, PPCS, RWDD4, TMED1, LZIC, EEF1G, CUL5, COPS7A, PSMG2, PPIA, HBD, OSBP2, BPNT1, CUL1, ATXN3, FKBP3, MTHFS, PRAF2, PARK7, HBE1, ARF3, C1QBP, HSPA5, ACTN1, CPNE1, MAPKAP1, NQO2, UBXN1, ACAP2, RHAG, MT-CYB, XK, EIF3J, CCT6A, HSPA8, XPO1, FBXO9, CLINT1, FABP5, MCTS1, HPRT1, RAN, UBA3, LZTS1, TKT, CD99, IPO7, MAT2B, WIPI2, TTLL4, PGK1, CDV3, WDR1, EBP, SNX2, OLA1, PSMD8, UBR4, MTMR1, SMYD5, PRDX3, BAG1, ABCB6, TXNL1, BNIP1, TMX1, SMOX, FBXO22, SAFB, TBCEL, ARMC8, MRI1, PSME1, GGPS1, CNPY4, FADD, AIFM2, RFESD, DDB1, GLMN, SPEN, SESN1, PRPS1, DOHH, HNRNPR, ACAA1, NUTF2, UFD1, STAM, UBE2M, PSMD5, SEC13, CAMP, HDHD2, PPP1CA, VAMP8, SNX5, VASP, PLPBP, NUAK2, UBA1, CLIC2, HDAC2, RBX1, CD44, VPS25, SNX6, FPR3, RER1, PRPS1L1, TPP2, GNS, THOP1, DPP3, MIEN1, ANXA11, CHMP6, PSMD9, HBG2, RAB6B, PPP1CB, EXOC4, PA2G4, PPP5C, CSN3, SRP68, PKN1, S100A6, EIF3M, GNAQ, FKBP4, UBB, AMPD3, OGT, EFHD2, PPP1R3A, GSK3A, HRG, FKBP5, G3BP1, COPS4, GNAI3, SLC43A2, FLOT1, PSMD3, NUMA1, RAB35, NUDT5, ADD2, PPME1, UBE2B, RTN3, ABCG2, NME1, SKIC8, HINT1, ANXA5, HAGH, PHB2, PIN1, NRBF2, TWF1, PHPT1, GAN, ANK1, ATG7, TAB3, SUMF2, DDI2, RAB7A, NASP, GPHN, SMC4, EMD, PDIA6, LDHA, GGCT, SCRN3, YIPF6, PRUNE1, FAM234A, SURF4, TCEA1, TLN2, SYK, ACBD3, BRCC3, PPM1F, IL18, RWDD1, TCHH, MLST8, RALA, ABCC5, OGFR, LMAN2, CRK, TPK1, IPO4, ERAP1, CUL3, PPP2R1A, UBE2K, PFDN4, CBR3, DENR, SNX12, CUL4A, SMAD4, BLMH, HDDC2, SPAG1, SGTA, IRF4, TRIM28, RAB10, CAND1, MMRN1, RAB5A, UBA7, UBR2, TXNRD1, TMOD1, WNK1, PRDX4, NUP43, PGM2, PSMG1, RPIA, REEP5, ELOC, SLK, CLIC1, AQP1, MARK3, STX7, TTC38, GMPPA, UBE2N, NEDD4, CDK6, RELL1, UBL7, UBA6

Column: pr401191w_si_001.xlsx-Supplementary_table_9-Unnamed_1
Caption: pr401191w_si_001.xlsx
Genes (278): GSTM3, STX4, SHANK1, TTPAL, GUSB, TMC8, ABRAXAS2, CLIC2, KCNAB2, HNRNPK, MAPK3, LMAN1, UBE3A, CEP295, LYPLAL1, HARS1, CDK6, GPC3, RBKS, DPYSL3, NUMA1, SLC1A5, ASAP1, SERPINB9, DCAF4L1, OARD1, KDM3B, GNS, MYL12B, CHRNA4, AK7, DGUOK, SKP1, MTCL1, TTC38, GPCPD1, SMOX, HINT1, PSPH, SIRAL2, HACD3, CDV3, PRDM15, CERT1, H3C4, NR2C2AP, EFNB1, RBBP4, PGP, MAGOHB, TMEM50A, PRH2, UBE2B, SRXN1, SEC24B, PTRHD1, BOLA2, CDC37L1, UBE2G1, ERGIC3, PRKCI, PRPSAP1, EDC4, GGA1, CHIC2, COX5A, SELENOO, NAA38, MPDU1, FBXO22, DCAF11, AGO2, SHOC1, TLE1, ACBD3, BROX, C1QBP, LZTS1, AIFM2, FAM114A2, CYP2F1, PSMG1, STX10, MATCAP1, TCHH, AIDA, PSMB9, UBA7, ZBTB3, HNRNPR, LAMP2, CNPY4, TAB3, PITHD1, PPP6R1, MTHFS, NUP153, TTLL4, MBP, SPEN, YIPF5, L3HYPDH, RAB3IL1, FAM76B, CREB3L4, TBC1D5, TMC6, PCDHA10, PPP1CA, DCAF6, HNRNPH3, ELP2, SLTM, HDAC10, FERMT3, GGCT, MAGED2, EIF4EBP2, UGGT1, ALS2, HEATR5B, STAT5A, GAN, ACTC1, NEDD8, CYB561D2, PDZD2, ZNF773, HEBP2, SUMF2, ERMAP, ABHD16A, AHNAK2, EEF1AKMT2, AGO3, STARD9, MOB1B, GBF1, RUNX2, RETREG2, H1-5, FAM43A, GET4, TMED4, HNRNPA3, OGFR, MOCS3, TANGO2, ECPAS, EPX, LPCAT3, MYG1, CXADR, SNX12, UBR2, SHFL, MAP4K4, LGALS7B, PLIN3, ATP1B2, TAPT1, HDAC2, PIP4K2B, YBX3, HSPBAP1, CNRIP1, MRI1, MAPKAP1, RWDD4, NADK2, DDX3Y, RPA3, APOBEC3A, DPM3, PRCC, RABEP2, NIBAN2, HNRNPH1, GALE, GGPS1, HCFC1, SP100, C2CD2L, DNPH1, CDSN, HNRNPF, DMTN, PHAF1, TUBB4B, ARPC1B, SURF4, ADPRM, EI24, CPNE9, IAH1, CEP250, YIPF6, C2CD5, COX5B, UBA5, CDC50A, NHERF1, WIPI1, HK1, ANXA6, PHB2, TRIM10, HRG, SLC25A11, NT5C3A, SMAD4, EBP, SRP68, ADA, PPP1CC, GNG10, PRG3, FAM234A, MIEN1, UBXN2B, POLR3B, LRRTM1, FAM110B, MMRN1, EZR, TMX4, SLC16A10, UNC13D, MINDY3, PYGB, EXOC4, PRKCB, ATP2A2, UBXN6, TET1, TMX1, PIEZO1, NRDC, SMIM5, TPT1, RHOC, SAFB, THEM6, GUCD1, CLN6, MTMR1, INPP5B, HDHD2, HYOU1, ATP6V1A, CTPS1, IRF4, PNP, CASP6, DCPS, PTEN, RCN2, SCRN3, ABRACL, CLCN5, LZTFL1, ORMDL3, FPR3, TVP23C, UFC1, PLA2G4B, KDM8, OGT, OGA, PSMG2, NENF, ERAP1, ATL2, DYNC1H1, TPK1, NUAK2, RIPOR1, TRIM28

Column: pr401191w_si_001.xlsx-Supplementary_table_9-back_to_index
Caption: pr401191w_si_001.xlsx
Genes (163): DCAF6, RCN2, TLE1, OGA, ACBD3, HINT1, SLTM, DGUOK, FPR3, PPP1R3A, SELENOO, CASP6, HDAC2, OARD1, TMC6, BOLA2, NUMA1, UBE2B, THEM6, NENF, EI24, HYOU1, BROX, ERMAP, GAN, CPNE9, LZTS1, KDM3B, AGO2, LAMP2, MBP, YIPF5, PSMG2, PRG3, GNS, PHB2, COX5A, AIDA, SNX12, GALE, GET4, TMX4, MAGOHB, ADA, WIPI1, MOCS3, SRP68, ZBTB3, UBE3A, ELP2, HDHD2, CLIC2, TTC38, TTPAL, PYGB, PPP1CA, SCRN3, HNRNPK, TMX1, RWDD4, ADPRM, EFNB1, UFC1, ANXA6, EXOC4, SMAD4, RBBP4, OGT, DPM3, CNPY4, HRG, MTCL1, SRXN1, TET1, NAA38, TPT1, YBX3, MTHFS, PSMG1, MOB1B, MRI1, GUCD1, STX10, KDM8, HK1, AGO3, UBA5, RHOC, HACD3, NRDC, HCFC1, C1QBP, CDV3, PTEN, FERMT3, PPP6R1, MIEN1, TAB3, UBR2, EBP, GPC3, TMED4, TPK1, C2CD5, ALS2, TAPT1, SURF4, PDZD2, GSTM3, MMRN1, NUAK2, CLN6, GBF1, SMOX, CDSN, SAFB, HNRNPF, ECPAS, DDX3Y, GGA1, PGP, ACTC1, SP100, TRIM28, MTMR1, CDK6, COX5B, DNPH1, UBXN6, POLR3B, EDC4, LMAN1, CLCN5, IAH1, SPEN, HEBP2, UBA7, NEDD8, FAM234A, MAPKAP1, HNRNPR, DCPS, TMC8, SKP1, TTLL4, IRF4, ASAP1, CHIC2, MYG1, TCHH, SUMF2, ERAP1, SMIM5, STX4, GGCT, PLIN3, GGPS1, AIFM2, OGFR, PRCC, RBKS, FBXO22, YIPF6
